Paper: PMC12102445
Source: Rummagene, which extracts columns of genes from supplementary tables. Genes are given as human symbols even where the study used another organism, and not in the table's order.

Column: 12672_2025_Article_2621.nxml-Table_3-GSE7553_and_GSE103439_and_GSE42109_upregulated_DEGs
Genes (10): ABI3BP, ADAMTS3, ADGRL3, BNC2, KRT85, LGR5, LHX2, MDK, NTRK3, SOX9

Column: 12672_2025_Article_2621.nxml-Table_3-Unnamed_1
Genes (10): BACH2, FARP1, GAS2, HEPH, LOXL1, PGBD5, S100A9, SYNPO, TM4SF1, VCAN

Column: 12672_2025_Article_2621.nxml-Table_3-Unnamed_2
Genes (10): AEBP1, ARL15, BEND5, BLM, COL11A1, DNAJC12, LTBP1, SDC2, SOX18, ZFTA

Column: 12672_2025_Article_2621.nxml-Table_3-Unnamed_3
Genes (10): BID, CYFIP2, DACT1, EFEMP2, GPC4, MARCKSL1, PLEKHO1, RBFOX1, SEMA6A, STON1

Column: 12672_2025_Article_2621.nxml-Table_3-Unnamed_4
Genes (10): CAND2, CRNN, DLGAP5, GLI2, PAX6, PTPRN2, SH3GL3, SHOX2, SOX11, VASH2

Column: 12672_2025_Article_2621.nxml-Table_3-Unnamed_5
Genes (9): CACNA2D3, CNIH3, EDIL3, FZD7, GADD45G, LEF1, MYCN, PTCH1, SOX4

Column: 12672_2025_Article_2621.nxml-Table_3-Unnamed_6
Genes (10): DAPK1, MLLT11, PELI2, PSRC1, SETBP1, SMARCD3, SORL1, STMN1, TFAP2B, TRIM9

Column: 12672_2025_Article_2621.nxml-Table_3-Unnamed_7
Genes (9): COL5A2, DNA2, EMID1, GINS2, NAP1L3, NCAPH, NRXN3, TPX2, ZNF556

Column: 12672_2025_Article_2621.nxml-Table_4-GSE7553_and_GSE103439_and_GSE42109_downregulated_DEGs
Genes (10): ADRB2, ECM2, FAS, MMP28, MST1R, PLCH2, PTPN3, RNF128, SYBU, TNNT2

Column: 12672_2025_Article_2621.nxml-Table_4-Unnamed_1
Genes (10): BMAL1, C1orf21, C3orf52, EPAS1, EPPK1, JUN, KLF11, MYC, SCML1, TNS4

Column: 12672_2025_Article_2621.nxml-Table_4-Unnamed_2
Genes (10): ABCA7, ACP5, EML2, FKBP5, GNAI1, ISOC2, KLF6, ORAI3, SIK1, SLC35F6

Column: 12672_2025_Article_2621.nxml-Table_4-Unnamed_3
Genes (10): CEBPD, CRTAP, GLUD2, GNG12, HECA, LYST, NUPR1, RETSAT, SKAP2, STK16

Column: 12672_2025_Article_2621.nxml-Table_4-Unnamed_4
Genes (10): CSPG5, DALRD3, ELOVL5, GMPR2, IRS2, NKX2-1, RAB9A, SLC50A1, TSPAN14, UBE2I

Column: 12672_2025_Article_2621.nxml-Table_4-Unnamed_5
Genes (6): AP1S1, BCL2L13, DNASE2, ECI1, GDF15, TMEM43
